Paper: PMC8065889
Gene lists read by software from the paper's tables and supplementary files (Rummagene). Names were converted to human gene symbols, whatever the organism studied; row order is not kept.

Column: cells-10-00749.nxml--Gene
Caption: location. Variants detected in all laser microdissected samples in each patient were presented in **Table 1**  Somatic non-silent variants were detected in the examined patients in an ectopic (ECT) or eutopic (EU) endometrial tissue. Localization and type of mutation were described in concordance to Human Genome Variation Society (HGVS) nomenclature (variants are described on protein and cDNA level, “*”—stop codon). The allele frequency from all populations in the Genome Aggregation Database (gnomAD) was providedKCNH5MITFHERC2KRASZNF804BCSMD3NSD1NCOA1MUC16SMOXEWSR1NTRK2PRDM9CASP8PSIP1DNAH7FANCD2JAK2ATRXKTN1CNOT1CHD2BRIP1ARDMDEPCAMSMC3SYNE2TP53COL1A1DSCAMPKD1L1ABL2ETV5KDM6ARYR1AURKAIP1OBSCNHIP1FBN1SORCS1ERBB3LAMA2MYO3ARNASELCTNNA1PTCH1FAT3KLHL6DYSFTROAPMTUS2PIK3C2BPTK2USP24
Genes (55): ABL2, AR, ATRX, AURKAIP1, BRIP1, CASP8, CHD2, CNOT1, COL1A1, CSMD3, CTNNA1, DMD, DNAH7, DSCAM, DYSF, EPCAM, ERBB3, ETV5, EWSR1, FANCD2, FAT3, FBN1, HERC2, HIP1, JAK2, KCNH5, KDM6A, KLHL6, KRAS, KTN1, LAMA2, MITF, MTUS2, MUC16, MYO3A, NCOA1, NSD1, NTRK2, OBSCN, PIK3C2B, PKD1L1, PRDM9, PSIP1, PTCH1, PTK2, RNASEL, RYR1, SMC3, SMOX, SORCS1, SYNE2, TP53, TROAP, USP24, ZNF804B
